Paper: PMC4742139
Source: Rummagene, which extracts columns of genes from supplementary tables. Genes are given as human symbols even where the study used another organism, and not in the table's order.

Column: oncotarget-06-35755-s002.xlsx-S1-Symbol
Genes (112): TSC1, HDAC1, CDK2, VHL, PRKCA, DDX11, DOCK1, CDK12, KAT2B, CDC6, SDHB, KMT2C, PMS2, RPS10, PSME4, MAPK3, CHEK2, PALB2, FHIT, LLGL1, CDK1, SMARCB1, PPP2CB, NF2, MSH2, CALCR, HDAC2, RAD23B, MNAT1, USP11, WRN, XPA, FZR1, RPL11, RAD50, XRCC4, CDC25A, PTEN, BRD4, RAD17, APC, CSNK1D, CDC25B, TP53, ING4, BRD3, TFEB, MTIF2, DAAM1, PHB2, YWHAZ, CCNC, CHEK1, RB1, XRN1, MAPK14, MLH1, BECN1, CDC25C, TCEA1, BAX, CDKN2A, CDKN1B, SMARCC1, FLCN, ARID1A, RPS19, ING3, ANK1, CDC14A, PRKCG, XRCC3, FH, MAP3K4, RAD51, ING1, ATAD5, TPM1, CASP3, MAPK1, HDAC6, BRCA1, SH3GL1, MCL1, ATR, RRM1, BLM, MSH6, PRKCB, ATM, TFE3, BRCA2, GTF2H1, RAD52, RFC1, CDC73, SETD2, SHPRH, LATS1, RPS11, WEE1, NF1, YWHAE, MTOR, TTN, TUSC3, ING5, WASL, STK11, PBRM1, SIN3A, UBE4B
